Paper: PMC12563640
Source: Rummagene, which extracts columns of genes from supplementary tables. Genes are given as human symbols even where the study used another organism, and not in the table's order.

Column: genes-16-01177.nxml-Table_2-Gene
Genes (6): ALK, BRAF, CD274, EGFR, KRAS, PIK3CA
